Paper: PMC10669316
Gene lists read by software from the paper's tables and supplementary files (Rummagene). Names were converted to human gene symbols, whatever the organism studied; row order is not kept.

Column: biomedicines-11-02898.nxml--CYP_Isoform
Caption: offer novel opportunities for developing selective targeted therapies for cancers expressing these CYP enzymes (**Table 1**)  Functions of CYPs and potential CYP-targeted therapiesCYP1A1CYP1B1CYP2A6CYP2B6CYP2C8CYP2C9CYP2J2CYP2S1CYP2U1CYP3A4CYP3A5CYP3A7CYP3A43CYP4B1CYP4Z1CYP26A1CYP51A1
Genes (17): CYP1A1, CYP1B1, CYP26A1, CYP2A6, CYP2B6, CYP2C8, CYP2C9, CYP2J2, CYP2S1, CYP2U1, CYP3A4, CYP3A43, CYP3A5, CYP3A7, CYP4B1, CYP4Z1, CYP51A1
